Source: Rummagene, which extracts columns of genes from supplementary tables. Genes are given as human symbols even where the study used another organism, and not in the table's order.

Genes (21): ADAMTS16, BCAS3, CCDC85A, CSF2RA, DIS3, ERN1, FRK, GFRA2, HNF1B, IL7, ITFG1, MAP3K7CL, OPRM1, PLEKHB2, RPL26, SLC40A1, SMC1B, SPATA16, STAT5A, TBC1D16, TLL1
Column: 41598_2018_32374_MOESM4_ESM.xlsx-Supplementary_Table_S4a-Unnamed_2
Caption: each of these RFI associated variants are illustrated in Table 2 and Supplementary Table **S4**  Supplementary Table S4

Genes (12): BCAS3, CCDC85A, CSF2RA, ERN1, FRK, ITFG1, OPRM1, RPL26, SPATA16, STAT5A, TBC1D16, TLL1
Column: 41598_2018_32374_MOESM4_ESM.xlsx-Supplementary_Table_S4b-Unnamed_1
Caption: each of these RFI associated variants are illustrated in Table 2 and Supplementary Table **S4**  Supplementary Table S4

Paper: PMC6155370
